Gene lists read by software from the paper's tables and supplementary files (Rummagene). Names were converted to human gene symbols, whatever the organism studied; row order is not kept.

Genes (22): AURKA, BIRC5, DLGAP5, FANCI, GPX3, HMMR, KCNMA1, KIF20A, LMOD1, NEK2, NPY1R, NUSAP1, P2RY14, PI3, PID1, RRM2, SOX11, SSPN, TCEAL2, TIMP3, TOP2A, TPX2
Column: v1.xml-Table_4-Gene

Genes (10): BIRC5, DLGAP5, KCNMA1, NUSAP1, PI3, RRM2, SOX11, TIMP3, TOP2A, TPX2
Column: v1.xml-Table_5-Median_Relative_Expression_Range

Paper: PMC3839953
